Paper: PMC9300861
Source: Rummagene, which extracts columns of genes from supplementary tables. Genes are given as human symbols even where the study used another organism, and not in the table's order.

Column: DataSheet_1.docx-1-mRNA
Caption: as a control of mRNA and miRNA standardly. The primer sequences are listed in **Supplementary Table 1**  Click here for additional data file
Genes (12): SPTBN1, EEF1A1, GNAS, CAST, SLC12A2, CEACAM5, ITM2C, CSTB, OLFM4, PIGR, TMSB10, RPS21

Column: DataSheet_1.docx-3-mRNA
Caption: as a control of mRNA and miRNA standardly. The primer sequences are listed in **Supplementary Table 1**  Click here for additional data file
Genes (12): ODF1, MS4A12, TSPAN1, ZG16, FABP1, ITM2C, SLC26A3, CNDP2, B2M, CEACAM7, PIGR, SH3BGRL3

Column: DataSheet_1.docx-4-mRNA
Caption: as a control of mRNA and miRNA standardly. The primer sequences are listed in **Supplementary Table 1**  Click here for additional data file
Genes (14): SLC12A2, RPL13A, NAP1L1, HSPA8, ZNG1E, RPS3, TPM1, CEACAM5, PIGR, ITM2C, EEF1A1, GNAS, TMEM123, EEF1G

Column: DataSheet_1.docx-5-mRNA
Caption: as a control of mRNA and miRNA standardly. The primer sequences are listed in **Supplementary Table 1**  Click here for additional data file
Genes (32): GNAS, APP, UQCR10, PTPRM, HNRNPM, H4C15, CCDC102B, ASPH, RPL41, CSTB, EPCAM, NAP1L1, CDH1, TMEM123, RPS29, EEF1A1, OLFM4, SELENOW, RPS3, RPL23, SLC12A2, CEACAM5, HSPA8, TMSB10, RPL38, ITM2C, VMP1, RPL18, RPL13A, EIF4G2, EEF1G, PIGR
